Paper: PMC9800582
Gene lists read by software from the paper's tables and supplementary files (Rummagene). Names were converted to human gene symbols, whatever the organism studied; row order is not kept.

Column: 41419_2022_5530_MOESM1_ESM.docx-2-Real-time_PCR_primers
Caption: Supplementary Information
Genes (7): KEAP1, NLRP1, IL1B, HPRT1, NQO1, CASP1, HMOX1
